Source: Rummagene, which extracts columns of genes from supplementary tables. Genes are given as human symbols even where the study used another organism, and not in the table's order.

Genes (21): ITGAX NOS2 CD79A CD19 CD4 NRP1 MS4A4A CEACAM8 IRF5 PTGS2 ITGAM CD163 HLA-DPB1 VSIG4 CD8B CCR7 CD1C HLA-DPA1 CD8A HLA-DRA HLA-DQB1
Column: fmed-09-833301.nxml--Biomarker
Caption: between RRM2 and the expression of immune cell biomarkers in HCC. As presented in **Table 2**  Association between RRM2 and immune cell biomarkers in HCC analyzed by GEPIACD19CD79ACD8ACD8BCD4NOS2IRF5PTGS2CD163VSIG4MS4A4ACEACAM8ITGAMCCR7HLA-DPB1HLA-DQB1HLA-DRAHLA-DPA1CD1CNRP1ITGAX

Paper: PMC9330188
